Paper: PMC13632881
Gene lists read by software from the paper's tables and supplementary files (Rummagene). Names were converted to human gene symbols, whatever the organism studied; row order is not kept.

Column: pt6c00195_si_001.pdf-0-Genes
Genes (120): C8G, APOE, CDH1, CORO1A, ANTXR2, BLMH, COL6A1, BLVRB, CSF1R, C4BPB, CFL1, CD44, C6, C1RL, APOF, C4A, CFHR2, ARG1, C8B, APOH, APOL1, CLU, CD93, APOA5, COL18A1, AOC3, ALDOB, AGT, ANG, CHL1, ADAMTSL4, C7, APP, CFHR1, CD163, APMAP, CRISP3, CALML5, ANGPTL3, B3GNT2, CD59, CD5L, CLEC3B, ALDOA, APOB, CA2, BASP1, A2M, C1QA, CASP14, APOC1, CP, CD14, BST1, ANXA2, C1QC, APOM, ANPEP, CDH5, AFM, APCS, COLEC11, ACTBL2, ADIPOQ, CPN1, ADAMTS13, BTD, CD109, CRP, ADAMDEC1, CAT, C4BPA, BCHE, ADGRE5, ACTB, C2, COLEC10, CNDP1, CHGA, CAMP, C3, C4B, APOC3, APOA1, AHSG, AMBP, C9, CFD, CACNA2D1, CALR, CFHR4, ADGRG6, CRTAC1, APOD, ATRN, APOA2, C1R, CA1, B2M, C1S, COL6A3, CPB2, C1QB, BPIFB1, C8A, APOA4, CFH, CFI, C5, CETP, AZGP1, CFP, APOC4, CFHR5, COMP, CPN2, ADAMTSL2, A1BG, ALB, CDH13

Column: pt6c00195_si_001.pdf-1-CST3
Genes (95): CTSH, HSPA1L, HSP90B1, IGFBP3, GAPDH, FCN2, IGFBP7, ICAM1, HBD, FCN3, F12, IGF2, GGCT, ENPP2, HBA2, EFEMP1, HPSE, HPX, DBH, FBLN1, HLA-B, FBLN5, IGFBP5, HPR, GGH, HRG, FCN1, F5, GP1BA, EIF5A, DSG2, F10, IGFBP2, HABP2, GPLD1, EMCN, HEG1, F13B, ECM1, H2BC12, FGG, CTSB, ENO1, F2, GP5, H2AX, HSPA8, FCGR3A, DAG1, HP, IGFALS, H2AC11, HGFAC, FSTL1, FLG2, ICAM2, IDH1, DMKN, FLNA, FGA, IGF2R, FN1, HBA1, FCGBP, DSG1, GC, F7, CTSG, GANAB, DSP, DSC1, CTBS, FGB, HRNR, FETUB, IGFBP4, HYOU1, DCD, F11, HBB, F13A1, F9, CTSD, FLG, DEFA3, CST6, HSPA5, GSN, GSR, H4C1, EGFR, HSPG2, IGFBP6, GPX3, FBN1

Column: pt6c00195_si_001.pdf-3-LTBP1
Genes (125): PEPD, PIGR, PRG2, ORM2, SELENOP, MASP1, PKM, NRP1, TGM3, PCYOX1, MEGF8, QSOX1, PTPRF, SAA2-SAA4, PRDX6, TIMP2, MB, MFAP5, TGFB1, TF, PTGDS, LYZ, TKT, PLXDC2, MASP2, SAA1, PTPRS, NID1, SFTPB, MPO, MMRN2, PTPRJ, PLG, SPP2, SH3BGRL3, MAN1A1, SPARC, TALDO1, SPARCL1, NOTCH2, MMP9, PROZ, SERPINA5, S100A4, RNASE1, PCOLCE, PLTP, PCSK9, SERPINA3, SELL, MMP2, SOD3, SERPINF1, RBP4, PIP, LTF, RNASE4, NBL1, PLA2G7, ORM1, PRKCSH, NOTCH3, SERPINC1, MINPP1, SERPING1, PZP, TFRC, PVR, MCAM, SERPINA4, RNH1, SERPINA6, THBS4, PRTN3, S100A7, SVEP1, MST1, SERPINB12, SERPINA11, SERPINA10, SLC4A1, S100A9, SBSN, OLFM1, PGLYRP2, SAA2, PON1, S100A8, SSC5D, TGFBI, SHBG, PROCR, PTPRG, REG1A, PEBP4, SRGN, THBS1, SERPINA7, PFN1, TGOLN2, LYVE1, OAF, PPBP, SERPINF2, TIMP1, SERPIND1, PI16, RARRES2, PRDX2, PDIA3, OPTN, PON3, C1orf56, PROS1, PRG4, TAGLN2, SERPINA1, PSAP, MMRN1, MAN2A1, TIE1, PROC, NCAM1, LUM, MBL2

Column: pt6c00195_si_001.pdf-4-TNC
Genes (15): TNXB, VSIG4, VNN1, YWHAE, VCL, TPI1, VASN, VWF, VTN, TPM4, TTR, TPM3, TXN, VCAM1, YWHAZ
